Gene lists read by software from the paper's tables and supplementary files (Rummagene). Names were converted to human gene symbols, whatever the organism studied; row order is not kept.

Genes (25): RXRA, PPARG, MMP1, DHFR, MMP12, PDE5A, CMA1, UTP25, LCK, CYP21A2, ESR2, MMP3, ESR1, PDE4B, DPP4, THRB, ABCD2, ADK, PYGL, NR3C1, PPARA, EGFR, PDE4D, MMP8, CDK2
Column: v1.xml-Table_1-Target; v1.xml-Table_2-Target; v1.xml-Table_3-Target

Paper: PMC4285145
